Paper: PMC10183018
Source: Rummagene, which extracts columns of genes from supplementary tables. Genes are given as human symbols even where the study used another organism, and not in the table's order.

Column: 41598_2023_34467_MOESM2_ESM.xlsx-H_sapiens_dN-dS_1-Unnamed_2
Caption: 1, or on combined lists of genes with coding regions overlapped by ZCRs (Table **S4**)  Supplementary Table S4
Genes (1518): ADH1B WHRN STING1 C8orf74 NUDT18 EFCAB13 ATP10D OTOP3 SVEP1 FOXQ1 PSD3 LILRA2 CUBN SHC2 OR4K15 SKIC3 DOT1L TRIM7 ELP2 LRRC37A3 KCNG4 COL20A1 CYFIP1 HLA-DQB1 DNAH11 MTHFSD BLTP3B ATG2A DCAF8L2 DEPTOR C4orf17 KRT71 OR4L1 NIBAN3 SERPINB12 DRC7 AASDH TAP2 KRT4 SZT2 CLTCL1 MTG2 OR2T8 SYNPO2 SEC16B IL12RB1 IL38 NLRX1 HEMK2 ZNF708 ZNF578 TACC2 ZNF667 SLFN14 MEP1A PANK4 GOLM1 SRSF4 TCF19 FSCB OR4E2 TRDN RTKN2 BTN3A1 ITIH3 ADAM32 DDX55 POLR1A IBSP APOL5 TTLL2 VENTX CCDC102B LAIR1 TMPRSS15 TTC22 MUC4 ERICH3 DST DYNC2I1 CFH CAPN13 GUCY2D SLC2A11 OR51I1 CITED4 TTC21A SLC9C2 ZNF844 GREB1 RNF213 LOC102724971 OR9G1 RGMA FOXD1 CHCT1 ZNF443 LYSMD4 SYCE1 TSPAN10 NFIC PARP10 OR7G2 SLC38A10 NLRP8 OR10X1 B3GNT4 CARD8 PXN ADGRD2 ZP3 HLA-B TRPA1 OR2T6 FGGY OR10T2 SEMA5B DCLRE1C RP1L1 TTN VWC2 XAF1 OR52N1 MEGF11 MMAB ZNF19 GSDMA ARVCF HLA-C MEGF6 MYO18B ABI3BP SMC5 CCDC66 CEP295 C10orf53 OR52W1 C5AR1 CHRNA2 MOB3C CTSB PITRM1 MOCOS KIF16B DGKG LRRIQ1 RPGRIP1 ICOSLG CFAP65 EFHB PRMT3 PCDHA5 PLEKHH1 HPS4 KRT72 MAGEB3 STEAP2 ZNF534 SPOUT1 CAMKK2 EBLN1 IL31RA TMEM44 MOB3B EVC OR51B5 C6 CA6 SBSPON LCE2D DDX60L STK11IP DENND4C OPN4 OR5H2 DCAF4 SCNN1A USP24 CCDC8 NSUN7 ZSCAN12 GNG12 CLHC1 IGSF3 ZFPM2 ADGRV1 CD207 CCDC18 AKNA IQSEC3 TICRR BRD8 IBTK PKHD1L1 ITPRID2 ZNF701 B3GAT2 NECAB2 KRT77 H1-1 PGLYRP2 ADAMTS4 TOR1AIP1 MEAK7 SLC22A14 PDE4A KRT39 PDCD11 PKD1L2 PLA2G4D CCDC61 DACT1 LRTM3 VAV3 FCGR2A NOL8 ZNF616 QTMAN HYDIN TMPRSS3 GEN1 TASOR CSF3R DCHS2 PRAMEF1 C12orf60 MAP7D1 ADGRE2 TEKT1 FASTKD1 FHOD3 ITSN2 ARHGEF15 TMEM244 KLHDC4 UMODL1 METTL22 OR2J2 SNW1 CAPN14 ZNF30 CCP110 OTOGL KRTAP7-1 DMKN ROR2 PRRC2A FANCA FAM124B PADI4 IL33R SCNN1D ANKMY1 F13A1 MTCL2 COL28A1 ADAM7 LMTK2 ATP8B4 SPATA16 TEKTL1 OR8B2 CARD14 ZNF208 PGLYRP4 BDP1 LILRA6 EYS GFM1 BNIP5 CEACAM18 SELP TRIM15 NAALADL2 OR52K2 SERPINA9 CEP126 SYNPO2L EPPK1 DOCK7 MMP27 ANKRD53 NTRK1 LYAR CACHD1 GANC TYW3 CHLSN ACOT11 P2RX7 HGFAC CDKL1 LRCOL1 TET2 ZFYVE16 TOP1MT RTP4 OR13F1 EFCAB5 ATXN7 PKD1L3 CRB2 ITGAE ANKRD30A RNF39 GLI3 PPP1R26 MATN4 SMYD4 ZNF598 YEATS2 TTC24 PLEKHG4 KLRC4 CRYBG2 FIZ1 OR51G1 SPATA31E1 FAM220A PRAMEF13 FBXW8 DCLK2 KCNJ12 PLA2G4C TRIM65 TAMM41 NHSL3 PRAMEF19 SLFN11 PFAS SNTG2 OR10H3 OR1N1 CCDC93 OTOP1 ABLIM1 TBC1D2 PXK IGSF10 OR8D4 ALPK1 SPINT3 MAPK12 IFITM2 SPMIP7 NTSR2 CCDC88B OR11L1 AKAP13 CKAP2L TCHP BOD1L1 TELO2 CRACD MYOM3 FUT8 PUM3 TOGARAM2 OR6C74 UBD EPG5 ZNF595 AGXT2 NPAS2 CTAG2 SPON2 MRGPRX3 NACA TMEM119 OR52R1 MUC22 SYCE1L CMTR2 NFATC4 PRAG1 OR9K2 CWC22 DBX2 CTCFL IQCN TXLNB USP37 IGFN1 OR52E4 SLX4 CLC PALM2AKAP2 IQSEC1 OR8S1 OR1L1 IL17RD MYOZ3 TEX15 TARM1 WWC2 NBPF10 SIGLEC9 TNN ENPP5 BTN1A1 TET1 OR52H1 HSD17B4 OR5B3 PKD1L1 CIROZ NEBL DMD KRT3 APIP KIAA0753 CD6 COL5A3 CPLX1 OR1I1 BANK1 OR7A10 CFAP54 TXNRD3 TIMCC PROSER3 PMS2 MEIOB SULT6B1 HLX CILP IRAG1 HEATR3 MESP1 FEZ2 ACOT4 TPSB2 OR1D2 CLSTN1 TRPM8 GPLD1 USP45 TTC27 ATP10A NWD1 STK36 TMPRSS4 SYT8 TATDN2 ESCO1 TTF2 MTIF2 MLH3 CAPN9 SLC67A2 NPAP1 BPIFB6 BRME1 GRK4 KRT28 ICE1 RREB1 DIPK1C RRBP1 CNTNAP3B TTC7A NOP9 FHL5 BTBD8 ZIM3 TREML2 ZNFX1 OR51V1 TG SPDL1 ARHGEF37 RGPD4 ZNF85 SOX30 ZC3HAV1 FNIP1 NPVF METTL2B DCST1 UBAP2 VAX2 ETS2 ALDH3B2 TBATA ADGRF3 BUD13 EXOC3L4 NBPF3 FHAD1 COL15A1 SLC52A1 LRCH3 DLAT EPB41L2 KIAA0586 OR8U1 LRIT3 FAAP100 ARHGAP45 MYO3A KLHDC7B PNLIPRP2 CSMD3 IYD RPP21 OR10A6 LLGL2 SLC15A2 COL14A1 SLFN13 TGM4 FRA10AC1 EIF4G1 TBX4 MYSM1 PRSS56 THADA ZNF485 FAM181B IQGAP2 OR51Q1 ZNF648 ABCC10 MDC1 KRT32 DBN1 TGOLN2 PRKDC C1QTNF9 AGAP6 MUC17 TMEM177 FAM217A C1orf141 METTL27 ATAD5 AQP10 HAO2 ARSG OR6C70 HNF4G CENPU MAML1 RPGRIP1L CIMAP1D UGGT2 GEMIN4 HSPA1L MRPL37 PNLIPRP3 OVGP1 MYH15 TAS2R16 BST1 CASR ABCA5 ZNF839 ABCB10 KCNA7 RIBC2 ADCYAP1 ATG2B CLCA1 TSPAN18 CPAMD8 LOC400499 AGL NKX1-2 DPY19L2 ZBTB42 MUC12 CFAP221 KLC3 KNL1 IFI16 KCNK15 GBE1 RNF225 MISO1 USP35 AKNAD1 PRSS55 NOBOX TEKT4 C1orf94 FYCO1 SH2D4B BPI ELP1 ALPP ZNF880 KIAA0825 NUP210 ANKRD12 TMPPE AMBRA1 PARP4 CASP7 ZNF501 MECOM YDJC MROH2A MAPT C4BPA PRR14 TMEM221 ADAM19 IQCE MROH8 ALMS1 C1orf174 SSPN NUTM2F HELQ SETD2 KRT6B CD180 MRGPRX4 OR2A25 STIL ATP7B CMYA5 CFAP74 QRFPR OR52J3 MMS22L PRX PRDM16 VPS13C HRG ZNF235 ZNF594 SCIN ZNF28 ADGRE3 OR5F1 SPATA20 ZNF676 PLB1 TMC5 SLX4IP OR52E6 HTR3D PDE11A POTEF SBK2 KRTAP4-5 PCNX3 C4orf50 UTP14C NCR1 ALK SORBS3 LDHAL6B MYH4 GBGT1 WDR87 PDLIM5 CD5 CYP4V2 ADAMTSL3 ZNF335 RBM20 CIMAP2 HK3 ZNF804B PPP1R15A OR51B2 KIF20B OR2G6 FOCAD FUCA2 MUC16 ECT2L SUSD5 CEP72 SACK1E PSG4 FCRL6 SPATS1 MROH5 KIAA1549 CYP4F8 ARMCX4 PTPRH APOBEC3H FNDC7 OR5AU1 FMO3 IFNLR1 GJB7 PGLYRP3 WDR35 DNAH12 UNC93A ZNF177 COL9A3 LILRA3 ASTL WNK4 RAI1 FAAP24 ZNF638 ESPL1 GPATCH1 HEXIM2 DRC3 ATP13A5 GOLGB1 EPX DEFB108B FREM2 CR1 CHL1 MTMR6 LMTK1 OR1B1 QSER1 MFRP ANO5 PAICS MLF1 NLRP14 KNOP1 THEM4 ANKRD62 AP5B1 FGD5 MTMR2 ITGAM RP1 TEX55 DCBLD1 ERAP1 ASIC4 MYO19 SLC38A8 EGF CERS3 KRT40 OR2A5 BLTP2 KIF24 C7orf57 FMN1 TRIM66 RNF186 CD200R1 VSIG10L EFCAB6 NCOR2 PCLO SSC5D OR5W2 SLC15A5 FAM13A IGF2R SFTPA2 SLC7A14 ADAMTS18 COL24A1 CNTN3 PLEK LIPI UMOD NRK APOL3 FAM194C AHNAK2 PTX4 AKR1C3 RIGI CATSPERD ZC3H3 MIPEP DNHD1 FAM187B CLMN MCM10 IGFBP3 ZNF221 DNAH10 BRAT1 RBM19 SERPINA1 CHADL PLXNB3 MUC5B KRTAP10-5 IFT54 PCDHB4 VWA7 NUP214 BNIP2 HRNR DPYD SIGLEC12 OTOG CD99 PIGG SPHK1 TRIOBP MPDZ RAB17 KRT74 OR11H6 SON NRAP ABCB5 MROH2B NXPE2 IGSF5 TBC1D1 R3HCC1 PSG5 SPHKAP GRHL3 RNASEL FTSJ3 MXRA7 MFSD6L ZNF841 NLRP11 SP110 SLC22A1 TNFRSF17 ADAMTS8 MRPL14 LGALS3 PRR14L PTPRT PSG3 TMEM232 OVCH1 CEACAM20 LMOD3 ZSCAN32 TCF25 SETMAR KIAA0319 TIAM2 FCN1 ARHGAP25 TTLL5 VWDE ATL2 SORBS2 DNAI3 GOLGA6L2 OR4N2 CHAT SMG6 CFAP251 LTN1 OR6K3 HPS1 PLEKHG4B SLC41A3 AADACL3 WDR27 COL6A5 PPP1R15B LRR1 OBP2A KRT36 ARHGEF28 PARP14 RFPL2 XRN1 CD109 MCUR1 DEFA4 TBC1D32 IGSF22 GLTPD2 OR13G1 IDH1 SFI1 NBPF1 UTP25 ZSWIM3 EXOC3L1 CRACR2B MICA ZNF518B PTPRQ HTR3B RADIL PARL FBXO30 LY9 IL40 ZNF777 LY75 ABCA13 LPIN1 ANKRD24 MAP2K3 KLHL38 AKR7A3 WDR72 ZNF180 CRACR2A METRNL ATM OR10H4 PSMD13 RTTN QRICH2 ZNF541 SENP6 ANKRD31 ZBP1 ITIH5 C10orf71 SYTL1 SRGN NAPSA ANO2 EML4 HIVEP1 CYP3A43 AHNAK ICAM5 PRSS12 HMCN2 OR12D3 FKBP15 PSKH2 THSD1 CCDC74B KPLCE MUC19 ZNF440 STAB2 ZNF853 SLC25A52 CAND2 CD300E OR1A2 KLRC3 MYCBPAP SERPINB10 SLC9C1 SGIP1 AKAP12 STEAP1B KRT18 ZBTB49 BLTP3A LRRCC1 NDUFAF1 MUC3A MKKS SP5 RNF17 GOLGA6B BBOF1 PSG6 ZNF143 CEP192 PLXDC2 OR10G4 EFL1 HSF5 ALPK3 FBXW10B SRMS HR ASB10 ZSWIM4 DHDH CHGB CFAP206 STK31 DRC1 NAALAD2 HEATR5A WDFY4 TOX3 IQGAP3 MLPH EEF1D MKI67 CCDC70 DACT2 EPB41L4A ANKRD60 GBP4 AHRR CCDC175 MMP17 OR5B2 FN1 GZMB ZNF728 GSTP1 DISP3 LRIG1 KIF7 ASXL1 PIK3AP1 CHFR OR2S2 ATP2C2 MRNIP GARIN1A RESP18 ZBED11 TAS2R42 NES NAT2 DDX11 TMEM171 POLQ TTBK1 GCFC2 OBSCN DPF3 GPR179 TRMT9B APOB ZNF805 ENPEP KIF2B STK33 MAMDC4 CCDC170 SFTPB CEP68 CCDC57 YTHDC2 SYT16 BRCA1 BARD1 OR6N1 TTYH2 CTBP2 MSGN1 ULK4 AGMO HNF1A NSMAF NEIL3 NOM1 SPRR4 FAM149A TARS3 SEZ6L OR2C1 IFT88 CCDC7 OR52M1 ASPG WHAMM GDPGP1 MUC21 CFAP46 MCF2L2 SP140 MALRD1 KRT79 OR4B1 ZDHHC11B KREMEN1 D2HGDH THEM5 FAM186A BICDL2 OR14I1 PPDPF LRRC36 OR5D18 ZAR1 ZAN MRO MMS19 ASB15 OR2T35 MIB2 CR2 PTPN13 FAT1 KLHDC7A TIMELESS CENPF NPSR1 PCNT TSGA10IP EXD3 SPATA7 OR52E2 NPC1 C6orf15 APOL1 LAMA5 TESPA1 ZNF470 SERPINB8 ABO SFTPD ZNF813 OR13D1 CELSR1 IGHMBP2 ARHGEF11 MTNAP1 MAN2B2 RAB11FIP1 OR2A1 FBXO34 TBC1D4 CCDC27 SPMIP4 HELB ZPLD1 C1QTNF6 ZSCAN31 MAP7 DDX20 CNDP1 NEMP2 DISP2 MCUB KRT78 ANKRD65 IFT172 ZNF83 ETV3L IFIT2 COL12A1 MYEOV MICAL3 PDILT MAST4 SYNE1 IQCB1 ZNF577 SLC14A2 ADAM30 GTF2IRD2 GPR35 TUSC1 ARL5C CALML5 HLA-A ODAD1 SLC12A8 ZBBX SLCO6A1 PLIN4 FAM114A1 SIK1 EMILIN2 PSG1 TXNDC11 KRTAP10-9 SLC29A3 OR4A5 TMEM270 CELA2B PYROXD2 OR10G2 ANKDD1B ALG10B GPRIN2 NINL C1orf167 MMP20 ZNF778 LPA FCRL5 FAM120B HCAR3 IL36R NXPE4 UPK3B DNAAF8 FARP2 PXDNL GP1BA ERICH6 ATOH8 ZNF668 ALDH1B1 GIPC3 KRTAP10-6 PCDHA9 PNLIPRP1 ZNF646 TAF1B RGPD3 AGBL4 PKMYT1 ANKRD26 RPAP1 CATSPERT WDSUB1 MUCL3 CEP164 GP6 SWT1 SCARF1 MST1R CPNE1 ASCC3 SDC3 SIRPA KIAA0408 ANKRD36C CAPN8 RTN1 PRAMEF11 DCSTAMP CLCNKA MYO10 HEXA CD248 ZFHX3 REPIN1 FGFR4 PLK5 ZNF681 GLT1D1 C8A ZNF683 CSN3 MMUT MAP1LC3BP1 MCPH1 NEDD4 CDHR3 DUSP5 STMN1 ATP10B SNF8 CFAP61 ABCA9 ZXDC TIMMDC1 FLG RPTN SERPINI2 IER5 LBP COL9A1 UBA1 VPS11 MTTP ANKDD1A PDE4DIP CRIPTO SLC35G4 HCRTR1 CNTRL LYPD5 LILRB3 FTCD SIRPB1 FLNA PALM3 TSEN54 HLA-DQA1 FXYD5 OR6K6 KCTD18 OR10G9 OR5L2 KLF14 PRUNE2 EEF2K COL27A1 ZNF224 PNPLA7 DSTNP4 HHIPL2 SPATA22 SAG THNSL1 SLC5A9 LRRN2 MERTK OXNAD1 KRTAP9-8 TPSD1 CCDC110 ADGB SHOC1 KRI1 APOBEC3D KLRG2 KRT13 KXD1 TAS1R2 TSNARE1 C2CD3 ZNF888 DENND2A STARD9 DENND5B OR2G3 TCF20 EHBP1L1 CEACAM5 SHROOM3 HJURP DDX51 MRPL45 PRCP PRRC2B RIPOR3 OC90 ZNF239 MYOF SIAE TMEM156 FRMPD2 OR10K2 ACSM5 NUTM1 E2F7 CCDC137 ETAA1 NAAA OR4K1 C2orf80 TTLL6 MAP9 TGM3 SEZ6 RIPOR2 HIVEP3 KCP XIRP1 RIF1 TRIM50 BRWD1 QRSL1 WDR17 PRR5-ARHGAP8 TIMP1 SLC5A11 ANKRD36 OR10Q1 A2ML1 GLYATL3 HS3ST6 USHBP1 RIOX2 PCNX2 SMTNL1 ZNF280A MAP3K15 PCDHA2 KRTAP10-10 FOXRED2 TPSAB1 TNFRSF8 OR10A4 PNPLA1 DCANP1 ARHGEF19 CDK18 COL4A4 LAMB4 CDH4 CCDC40 PECR RNF207 POU5F1B MORC1 ABCA6 ASB18 HKDC1 C11orf16 ANKK1 PPP2R3A CFAP299 ZKSCAN3 OR51I2 FYB2 KRTAP10-1 SETX TPO TDRD10 WDR46 SLC28A1 DNAH14 CNPPD1 AXDND1 FCN2 OR52N2 ATP9B IREB2 PCSK5 EML2 SNX19 SLCO1B3 POM121L2 SEC14L3 HLA-DPB1 SERPINB11 COL21A1 SPEF2 MICAL2 PCDH15 KDM6B PAPLN RFPL4AL1 FSIP2 OR51M1 LIMCH1 CDCA2 TRIM22 GARIN1B RHBG DTHD1 CEP44 IDO2 SASS6 ARHGEF40 PLA2G4A FLT4 EPAS1 SLC18B1 SYNE2 NEB FREM3 NSD1 RESF1 MUC5AC SCGB1C1 CFAP44 TLN1 NUGGC SSX1 CLEC10A CIMIP6 OR2K2 VWA5B1 OR5H6 DNAAF1 ZNF214 CNGB3 OR2F1 UBE2I IL4R OR14C36 DNAH7 OR11G2 NBPF14 COG5 HTR3E ZBTB40 DUSP6 RAD21L1 ALPK2 OR4C16 ELSPBP1 ZNF804A OR52B6 KRTAP9-2 CFAP99 MAVS NMUR2 ITIH1 DNAAF5 IL7R GALNT8 ABCC12 LILRB4 MELK OR7C1 NUP153 KRT27 SLC6A20 ANXA9 SIPA1L3 USP6 ZNF285 TEDC1 KRTAP10-2 TMC7 SLC15A3 ATR ABCA10 DPP4 PTCHD3 ZNF608 DUOX1 SAXO5 MUC20 PDE5A HAS1 MAGEC3 MARK3 PCDHGA6 EFCAB12 KIAA1614 ITIH4 TASOR2 PTPRG BPIFB4 MYPN ABCC2 TMEM260 SACK1B ARMC9 ZNF415 SPTBN5 ADAM17 ZNF283 RSL1D1 HELZ POM121L12 ARSA XRCC1 OSGIN1
